Paper: PMC6348303
Gene lists read by software from the paper's tables and supplementary files (Rummagene). Names were converted to human gene symbols, whatever the organism studied; row order is not kept.

Column: mmc4.xlsx-Statistical_Significance-Data_S3_Gene_List_of_Library_Set_A_B_statistically_significant_in_STx1-Resistant_Cells_Related_to_Figure_1; mmc4.xlsx-Number_of_significant_sgRNA-Summary_of_susceptible_gene_against_STx1_treatment
Caption: See also Figure S1 and Data S1, S2, and **S3**  Data S3. Gene List of Library Set A/B Statistically Significant in STx-Resistant Cells, Related to Figure 1
Genes (583): SLC71A1, KRT27, MRPL23, HGFAC, ACACA, ABCC2, SYTL2, ARPP21, TBC1D12, RPE65, SLC37A3, NCR3LG1, RNF145, C6orf62, UST, SNRNP35, ZFP69, RBM5, NACA2, SMPDL3B, KIF4B, SPTLC2, ST3GAL1, LCA5, MYO18A, KDF1, WDR73, ARVCF, F7, DPYSL4, KRT31, BIN1, TMEM38B, LMO4, CARD19, CD86, C20orf141, DTX3, BUB1B, FBXO3, VTI1A, WNT3, TRAPPC2, CTCFL, PITPNA, DYNC1I1, CRIP1, ARSH, TRAPPC12, TENT5A, OR8I2, GAS1, SLC4A10, MRPL53, ANKFY1, HDAC6, PPP1R3A, TMEM252, SLC25A2, GPR12, METAP2, CCL4, MT1X, VPS54, UBE2J2, COLEC11, ZNF558, GALE, GNA13, PIP4K2C, TF, EPC1, COPE, NDUFA13, OR1L6, WHAMM, RAB1A, MEDAG, CLRN1, VASH2, PRX, GTF2H1, CDKN1C, MARCHF5, BAK1, LY86, SCARB1, SELENON, RNASEH1, RHOQ, SEPTIN3, CLCN3, LCE2D, MAP3K8, KIF27, ZCCHC13, PIK3CB, SLC51A, USP35, NHS, CHRNA10, ACTR1B, ARL11, GRINA, NDUFAF4, BNIP1, CLDN10, GPHA2, CARS2, PKIB, NKX2-1, DYRK3, CLEC4M, TAS2R13, PTAR1, PLA2G10, MVD, WARS2, MTRF1, CD53, TRAPPC2L, PHF10, ZNF410, ARMS2, CLEC2D, LRRN1, VPS50, RHPN2, LAPTM4A, CFAP95, CLDN2, WDR46, DNAL1, IGLL1, CCSAP, APOL1, PKIG, CFAP299, MLC1, SNX24, GORASP1, AGA, COG5, PKD2L1, PCYT1A, MIS12, TMEM127, FAABTP, CXorf66, NSUN4, PPP1R9B, SFXN1, HDLBP, MAPKBP1, MRPL18, VPS51, SMAD3, NAP1L5, C1QB, ZFP28, MTO1, YKT6, TLR7, GJA9, USP17L2, COL5A2, SLC35A2, WNT9B, CLIP2, SPO11, CYP17A1, FNDC4, MYCN, USP17L3, ARMH3, SPRING1, CYGB, TBC1D2, USP54, H2BC17, SLC12A6, SENP7, CSPP1, ISCA1, OR13C2, ITPR1, RHOC, NDUFAF1, MRPL15, MICAL2, RAB14, TUBA1B, CDK17, CBLC, EIF2S2, CYCS, TRAPPC1, YTHDF1, CRADD, TGFB3, MBL2, MTCH2, ABCC8, NEURL4, MYBL2, ELK4, COG1, COX5A, PARS2, ZNF782, MPP3, MGST2, ZNF33A, TXNIP, COG7, UQCRB, EIF4E1B, LRRC37A, PIK3IP1, POLD1, GARNL3, ARFRP1, FREM3, DDX55, STX5, TEKT4, PRRT2, ENOSF1, ZNF727, SERPINB1, SPCS3, ZNF281, ZNF35, EHBP1, CPEB1, GPR176, MAZ, ESS2, PRXL2C, TBC1D20, NOC2L, MIOX, UNC5A, ATP5MGL, RP9, SSC4D, COLGALT2, CDHR4, LINGO2, FERRY3, MEF2C, RNASE9, TNS4, TSPY3, SLC66A2, TOP1, TRAPPC13, BET1, HPR, FASTKD5, F11R, NAPG, FTMT, FOXRED1, MRPL16, CDC42EP3, ATOSB, LRRC36, C19orf25, ZNF853, PRNP, RANBP6, RPS15A, RAF1, CELF6, MPV17L, OR4C6, TYMS, DEFB105B, OR6T1, TMPO, ENC1, GRSF1, COL4A3, DTL, ZNF577, NCF4, CLEC3A, SARDH, HPCAL1, UGP2, TRIM26, KIF3B, SAMD3, FIBCD1, PTGIR, CIMIP1, GALNT2, KRTCAP2, COG2, PIF1, TRIM14, RAB18, THAP5, NAP1L3, MUC12, UBQLN4, FMO4, UPF2, SPATA2L, CERK, ST3GAL4, TAGLN3, FAM163A, MYO5B, GOSR1, FARP1, UGCG, PEX1, TMEM165, CCL7, WDR24, MSMP, TEKT2, SPTSSA, ACOT13, MRPL33, IFNA10, SCFD1, SPTLC1, MAP7D1, ANGEL2, VPS18, SPATA31A7, ATP5PB, C1orf50, ERICH1, ZNF707, MGME1, STX16, DYNAP, HARS2, ZSCAN30, IL4R, ECSIT, PRPS1L1, CDC42BPG, SPP2, MS4A15, SUSD1, METTL24, IL23A, TFAM, H4C6, SPAG7, EIPR1, TAPT1, EIF2AK2, PAPOLG, DIPK1C, LRRC66, SPPL2B, MARCHF7, PREX1, LY9, SIGLEC7, MRPS6, COG8, GLRA3, CAMLG, MAGI2, TNRC6A, WRN, ZNF223, TMEM181, CNR2, BMX, GATC, OR51T1, ABHD17A, PTH2, FBXW5, LZTS2, VMA12, CRMP1, SACM1L, TASL, ADCY9, TBX15, SLN, DENND11, SLC25A26, CYB5R3, TRIB1, GPHRA, EGR4, NPM3, CCDC74A, GET4, C2CD4C, ZNF136, TRAPPC5, COG4, MSR1, FAAP20, CPEB2, ALOX15B, KCNJ14, PI4KB, C17orf58, ATE1, SPAG11B, ZNF438, SNF8, OR2C3, IPCEF1, PEX13, CCL15, SEMA6C, METTL17, DIPK2A, USP20, OPLAH, SERPINA9, OR51A2, RAB6B, FAM167B, PER3, PDE6D, BTRC, BIN3, FMR1, RGS20, PYGO2, A4GALT, TM9SF2, HOXC10, ANKRD40, ZFHX2, SLC67A1, VPS53, TOM1, ZNF227, ENAH, TBC1D3F, FURIN, MRPL24, SDF4, LRIT2, ARK2C, OR8J3, EPS8, NDUFA2, DCUN1D2, TM4SF18, GTF2F2, JCAD, FNDC7, EXO5, ZDHHC17, UNC50, FAM184A, COA3, FRMD8, CACNG6, RER1, GPAA1, KCNJ2, LATS2, SNAI2, NFIX, CCL28, PDZRN3, VPS52, RETREG2, ATG4B, MDM4, AMZ1, FRS2, MAP3K13, GLRX5, PLAAT5, PSPN, GLT8D2, BCL10, KCNG1, ROPN1B, TMBIM1, NCAM2, COG6, CLNK, PAPOLB, EXOG, PPM1N, B3GALT6, CNTD1, B4GALT5, PLK4, OGN, OR51G1, TOMM40, TMEM86B, INPP5E, KDSR, ACVR1B, CLDN12, CINP, LRCH1, ACAA1, SCN7A, RGS17, SCD5, SCLY, TRIM65, YY1, RARRES1, GAREM2, F3, SLCO2B1, DCLK2, TDRD1, ELP4, C19orf73, ACOT8, NBAS, ZBTB7A, ARL1, SAMHD1, MUS81, TNNT3, ASH2L, RAET1E, COP1, NSMCE2, CA5B, ATP5F1B, DUSP11, AGXT2, SPRYD4, COPG1, PHAX, NPR3, RET, CFP, SLC52A1, TSTD1, UBE2E1, ZFYVE19, KLHL14, MYOM2, SATL1, ELOVL1, BPIFB6, UTP6, COG3, PLD4, GPX5, COL14A1, TNFRSF11B, HIRIP3, UTS2B, LECT2, SIRT5, DLX1, XPO6, MED6, CD300LF, LIN28B, PRELID3A, POGK, ALOXE3, TIMM23, CRIPT, ISCU, AFF4, ITLN1, COL9A2, TOX3, METTL18, DNM1L, GPC3, MRPL17, CRBN

Column: mmc3.xlsx-Data_S2-Unnamed_1; mmc3.xlsx-Data_S2-Unnamed_19
Caption: sgRNA candidates (Figure 1A, the full raw dataset is shown in Data S1 and **S2**)  Data S2. Summary of Enriched Genes in STx-Resistant Cells, Related to Figure 1
Genes (88): CERS2, SCO1, VPS51, EIPR1, BLCAP, NDUFS5, SPPL2B, MRPL33, PI4KB, RAB1A, COG6, CAMLG, TFAM, GET4, UNC50, GOSR1, UGCG, B4GALT5, SPTLC2, ARL1, COG4, COG3, ZDHHC17, COG1, GRSF1, MRPL39, SLCO6A1, BNIP1, C19orf25, ACACA, ARMH3, COG8, TM9SF2, VTI1A, CARS2, LAPTM4A, NDUFAF1, PRXL2C, A4GALT, MRPS6, GPR12, NSUN4, CDKN1C, NBAS, TMEM165, MARCHF5, NDUFAF8, COG5, RPS15A, FREM3, ECSIT, SLC35A2, NOP2, VPS54, EIF2AK2, METTL17, MRPL16, COPE, TNNT3, RER1, YY1, GALE, UQCRB, FURIN, NDUFAF4, TBC1D3F, COG2, VPS53, STX16, SPTLC1, NAPG, NDUFA1, GTPBP8, KDSR, PAPOLB, C1orf50, WRAP53, UGP2, WARS2, BAK1, SPTSSA, ASH2L, TARDBP, COG7, PTAR1, ISCA1, TRAPPC12, VPS52
